Paper: PMC10019628
Gene lists read by software from the paper's tables and supplementary files (Rummagene). Names were converted to human gene symbols, whatever the organism studied; row order is not kept.

Column: pone.0283244.s005.docx-0-Gene_Name
Caption: CD3G and CD3E genes were also higher in the HCM LA than healthy LA (**S5A Table**)  Top differently expressed genes in the left atrium of HCM cats compared to the left atrium of healthy cats.A. Top upregulated genes in the left atrium of HCM cats compared to the left atrium of healthy cats. B. Top downregulated genes in the left atrium of HCM cats compared to the left atrium of healthy cats.(DOCX)  Click here for additional data file
Genes (24): ANKRD2, CCL19, CD3D, CD3E, CD3G, CD79A, CDH26, CLIC3, COL23A1, COMP, CRLF1, CXCL6, DYDC2, FAM177B, HP, IGFBP2, MKX, MYL2, MYL3, NOG, PENK, SLAMF6, THBS4, VGLL2

Column: pone.0283244.s005.docx-1-Gene_Name
Genes (25): ADIPOQ, ART5, ATF3, B3GAT1, BARX2, CBLN1, CHRNA6, CIDEA, CIDEC, CIMAP1C, CPA1, DGAT2, FASN, FMO1, GALNT13, NNAT, PCK1, PFKFB1, SLC19A3, SLC22A1, THRSP, TLL2, TNFSF18, TRARG1, TTC36

Column: pone.0283244.s001.docx-0-Genes
Caption: manufacturer’s instructions. RT-qPCR was performed using the LightCycler 480 (Roche Diagnostics). PCR primer sequences (**S1 Table**)  Primers used for reverse transcription quantitative polymerase chain reaction.ANKRD2: ankyrin repeat domain 2, CXCL14: C-X-C Motif Chemokine Ligand 14, CXCL6: C-X-C Motif Chemokine Ligand 6, FAM177B: Family with Sequence Similarity 177 Member B, GAPDH: glyceraldehyde-3-phosphate dehydrogenase, ID3: Inhibitor of DNA binding 3, IL18: Interleukin 18, RPS7: Ribosomal Protein S7, THBS4: Thrombospondin 4.(DOCX)  Click here for additional data file
Genes (8): ANKRD2, CXCL14, CXCL6, GAPDH, ID3, IL18, RPS7, THBS4

Column: pone.0283244.s002.docx-0-Gene_Name
Caption: in sarcomere function (MYL2, MYL3, MYH7) and transcription factors (Iroquois homeobox [IRX]4, IRX3, IRX2) (**S2A Table**)  Top differently expressed genes in the left ventricle of healthy cats compared to the left atrium of healthy cats.A. Top upregulated genes in the left ventricle of healthy cats compared to the left atrium of healthy cats. B. Top downregulated genes in the left ventricle of healthy cats compared to the left atrium of healthy cats.(DOCX)  Click here for additional data file
Genes (25): ALDOB, BDH1, BDNF, C10orf105, CCBE1, CNGA1, CPLX1, DRC11L, EXTL1, FTCD, HEY2, IRX2, IRX3, IRX4, LAMB3, MLANA, MYH7, MYL2, MYL3, PAMR1, RIPOR2, RNF183, SLC60A1, ST6GALNAC1, TFF2

Column: pone.0283244.s002.docx-1-Gene_Name
Genes (25): ACOX2, BARX2, CHRNA1, CHRNA6, CLEC3A, DGAT2, GALNT13, GALNT5, HPD, KCNK3, LGI2, MYL4, MYL7, NPPA, NPR3, NPTX2, PCK1, PITX2, RHBDL3, SLC15A2, STAP1, THRSP, TNFSF18, TTC36, WIF1

Column: pone.0283244.s003.docx-0-Gene_Name
Caption: involved in nicotinamide adenine nucleotide metabolism (ART5, ART1) and transcription factors (IRX4, IRX5, IRX3) (**S3A Table**)  Top differently expressed genes in the left ventricle of HCM cats compared to the left atrium of HCM cats.A. Top upregulated genes in the left ventricle of HCM cats compared to the left atrium of HCM cats. B. Top downregulated genes in the left ventricle of HCM cats compared to the left atrium of HCM cats.(DOCX)  Click here for additional data file
Genes (25): AQP9, ART1, ART5, C10orf105, DHRS7C, EXTL1, FTCD, GPLD1, GPR22, GPT, IRX3, IRX4, IRX5, KCND3, OSTN, PMP2, PPDPFL, PPP1R27, RNF183, RORC, SHCBP1, SLC5A12, SYNPR, TUNAR, WFDC11

Column: pone.0283244.s003.docx-1-Gene_Name
Genes (25): ANPEP, BNC1, CCK, CHRNA6, CLEC3A, COMP, EXOC3L4, HBM, HORMAD2, KRT18, KRT7, KRT8, LBHD2, LRRN4, MYL4, MYL7, MYRF, NPPA, NPTX2, PVALB, RSPO1, SMPD3, TAC4, UPK1B, WIF1

Column: pone.0283244.s004.docx-0-Gene_Name
Caption: fibrosis (GPNMB, LTBP2, UCHL1, FMOD, IGFBP2, OSTN, TNC), and inflammation (CXCL14, CXCL6, CCL19, IL18) (**S4A Table**)  Top differently expressed genes in the left ventricle of HCM cats compared to the left ventricle of healthy cats.A. Top upregulated genes in the left ventricle of HCM cats compared to the left ventricle of healthy cats. B. Top downregulated genes in the left ventricle of HCM cats compared to the left ventricle of healthy cats.(DOCX)  Click here for additional data file
Genes (25): ANKRD2, ARG2, BARX1, CCL19, CTXN1, CXCL14, CXCL6, FMOD, GPNMB, IGFBP2, IGSF1, IL18, IP6K3, JCHAIN, LTBP2, MYBPC2, MYL1, NPPA, OSTN, PADI2, SERPINA1, SYNPR, THBS4, TNC, UCHL1

Column: pone.0283244.s004.docx-1-Gene_Name
Genes (25): ART5, ATF3, CCN1, CHST11, DHCR24, ECRG4, ELAVL2, GHRL, IVNS1ABP, KCNJ5, KLHL33, KY, LY86, MYB, NCEH1, NWD1, OCA2, PAMR1, PDE1C, PLEKHA7, PM20D1, RBFOX3, SYNDIG1, TRIM50, WNT5A
